Paper: PMC9886283 (part 11 of 238)
Gene lists read by software from the paper's tables and supplementary files (Rummagene). Names were converted to human gene symbols, whatever the organism studied; row order is not kept.

Column: Table1.XLSX-target_module_up_symbol-Unnamed_177
Caption: Click here for additional data file
Genes (2488): A2M AAK1 AARS1 AARSD1 AASS AATF ABCA1 ABCA2 ABCB9 ABCC8 ABCE1 ABCF2 ABCG2 ABHD6 ABI1 ABLIM3 ABTB2 ACAA1 ACACA ACADSB ACAT1 ACHE ACKR4 ACOT11 ACP3 ACTN1 ACTN3 ACTR3B ACTR6 ACVR2A ACVRL1 ACYP2 ADAM10 ADAM19 ADAM30 ADAM8 ADAMTS6 ADAMTSL2 ADAR ADAT1 ADCY3 ADCY6 ADCY8 ADCY9 ADGRB1 ADGRE2 ADH1A ADORA1 ADPRM AFF4 AFG3L2 AGBL2 AGGF1 AGO1 AGO2 AGPS AGR2 AHCYL2 AHI1 AIDA AIM2 AIRIM AK1 AK2 AKAP1 AKAP8L AKR1A1 AKR1C2 AKR7A3 AKT3 AKTIP ALAD ALDH3A1 ALDH4A1 ALDH9A1 ALDOC ALG12 ALG5 ALG6 ALG8 ALOXE3 ALPK3 ALPL AMD1 AMDHD2 AMFR AMMECR1 AMOT ANAPC5 ANG ANGPTL2 ANKLE2 ANKMY1 ANKMY2 ANKRD10 ANKRD11 ANKRD12 ANKRD2 ANKRD49 ANKRD6 ANO10 ANOS1 ANP32A ANP32B ANP32E ANTXR1 ANXA1 ANXA3 ANXA5 AP1G2 AP1M2 AP2M1 AP3S1 AP4E1 APBB2 APBB3 API5 APLNR APOBEC2 APOBR APOE APOL2 APP APRT APTX AQP7 AQR ARAF ARAP3 AREL1 ARHGAP22 ARHGAP44 ARHGDIA ARHGDIB ARHGEF15 ARHGEF16 ARHGEF2 ARHGEF28 ARHGEF4 ARID3A ARL15 ARL2BP ARL3 ARL5A ARL6IP1 ARL6IP4 ARL6IP5 ARMC1 ARMCX1 ARMCX4 ARMCX6 ARMH3 ARPC4 ARPC5 ARPC5L ARSB ARSD ASB1 ASIC2 ASIC3 ASPM ASPN ATAD2B ATF7IP ATF7IP2 ATG13 ATG14 ATG4A ATG4B ATG9A ATIC ATMIN ATP2B1 ATP2B2 ATP2C1 ATP5F1A ATP5IF1 ATP5MC1 ATP5MF ATP5MJ ATP5PB ATP6AP1 ATP6V0E2 ATP6V1G1 ATP8A1 ATP8A2 ATR AUNIP AURKB AVPR1A AXIN1 B4GALNT1 B4GALT2 B4GAT1 BABAM1 BACE2 BACH1 BAD BAG2 BAG6 BAHD1 BAMBI BARD1 BAZ1A BAZ1B BAZ2A BBIP1 BBS10 BBS7 BBX BCL11A BCL2L13 BCL2L14 BCL2L2 BCL7A BCL7B BCLAF1 BCS1L BEAN1 BEST1 BEX3 BEX4 BFSP1 BID BIN1 BIN3 BLM BLMH BLNK BLTP2 BLVRA BMAL2 BMI1 BMP5 BNC1 BOP1 BORCS6 BRAP BRD8 BRINP1 BRINP3 BRMS1 BRPF1 BRSK2 BRWD1 BSDC1 BTBD2 BTBD3 BTBD8 BTG2 BTG3 BTN2A1 BUB1B BUB3 BUD23 BUD31 C14orf93 C1GALT1 C1QBP C1S C1orf159 C1orf174 C1orf35 C2CD2L C2orf42 C2orf68 C3AR1 C3orf18 C5 C5orf15 C6orf47 C6orf62 C8orf33 C9orf40 CA11 CA14 CA4 CA5B CAAP1 CAB39 CAB39L CACNA1C CACNA1I CACNB4 CACNG2 CACTIN CALCOCO2 CALCRL CALHM2 CALM3 CALR CAMK1D CAMK2B CAMK4 CAMP CAMTA2 CANX CAP1 CAPG CAPN10 CAPN11 CAPNS1 CAPRIN1 CASP2 CASQ1 CASS4 CAT CBL CBLB CBLL1 CBS CBX7 CCDC15 CCDC28B CCDC81 CCDC9 CCDC93 CCHCR1 CCIN CCK CCL11 CCL13 CCL18 CCL19 CCL2 CCL21 CCN1 CCN2 CCNA1 CCNB2 CCND1 CCNF CCNG1 CCNG2 CCNH CCNI CCNL2 CCR2 CCR4 CCRL2 CCSER2 CCT2 CCT4 CCT6A CCT7 CCT8 CD160 CD180 CD1A CD1E CD200 CD22 CD226 CD28 CD300C CD36 CD58 CD59 CD74 CD79A CD81 CD84 CDADC1 CDC123 CDC16 CDC25A CDC27 CDC42EP3 CDCA3 CDCA4 CDCA8 CDH2 CDH20 CDH5 CDH9 CDIP1 CDK1 CDK19 CDK20 CDK5 CDK5R1 CDK5R2 CDK5RAP1 CDK5RAP3 CDK6 CDKL1 CDKN1A CDON CDYL CEBPD CEBPZ CELSR1 CELSR2 CEMIP2 CENPB CENPF CENPM CENPN CENPU CEP131 CEP152 CEP63 CEP70 CEP76 CERT1 CES1 CES2 CFAP44 CFP CGREF1 CGRRF1 CHD5 CHEK2 CHERP CHI3L1 CHKB CHMP1B CHMP2B CHN1 CHRNA10 CHRNB1 CHST1 CHST12 CHST2 CHST3 CIAO2B CIAO3 CIDEA CIITA CISH CKS1B CLCN3 CLCN7 CLDN11 CLDN4 CLDN8 CLEC1A CLEC2B CLEC5A CLGN CLIC2 CLIC4 CLK3 CLSTN3 CNKSR1 CNNM2 CNOT4 CNP CNR2 CNTN2 COA1 COASY COBL COBLL1 COCH COIL COL16A1 COL1A1 COL5A3 COL6A2 COL8A2 COL9A1 COMMD4 COMMD8 COMMD9 COPB1 COPB2 COPS2 COPS6 COPZ1 COQ3 CORT COX7A2 COX7B COX8A CPA4 CPLX2 CPNE3 CPSF6 CPSF7 CPTP CPVL CR2 CRB1 CRCP CREBL2 CRELD1 CRELD2 CRHR1 CRIP1 CRIPT CRTAM CRTAP CRTC3 CRY1 CRYL1 CRYZ CSDC2 CSGALNACT1 CSGALNACT2 CSRNP2 CSRNP3 CSRP2 CTBS CTC1 CTDSP2 CTLA4 CTNNBIP1 CTNS CTPS1 CTPS2 CTR9 CTRL CTSA CTSC CTSD CTSK CTSL CTSS CTTN CUEDC1 CUEDC2 CUL1 CUL2 CUX2 CXCL12 CXCL2 CXCR3 CXCR4 CYB561 CYB5R2 CYP20A1 CYP2J2 CYP4F11 CYP7A1 CYTH2 DAAM2 DAGLA DAP DAP3 DARS1 DAXX DAZAP2 DBNDD1 DBR1 DBT DCAF15 DCAF16 DCK DCLK2 DCPS DCTN1 DCTN5 DDB2 DDIT4 DDR1 DDX31 DDX41 DDX46 DDX47 DDX52 DEK DELE1 DENND2D DENND3 DENND5B DENND6B DENR DEPDC5 DEPTOR DERL2 DESI2 DFFA DFFB DGCR2 DGCR8 DGKG DHCR24 DHDDS DHRS11 DHRS7 DHX40 DHX9 DIO1 DIO3 DIP2A DIP2C DIPK2B DIS3 DIXDC1 DLD DLG2 DLG3 DMAC2L DMXL2 DNAAF2 DNAH17 DNAH7 DNAI4 DNAJA1 DNAJA2 DNAJB6 DNAJC10 DNAJC15 DNAJC9 DNM1 DNM3 DNMT3A DNPH1 DOCK5 DOK2 DOK3 DPP8 DPYD DR1 DRAP1 DRICH1 DSCC1 DSN1 DTX3 DTX4 DTYMK DUS1L DUSP14 DUSP7 DYM DYNC1H1 DYNC1LI1 DYNC2H1 DYNLRB1 DYRK1B DYRK3 E2F3 E2F8 E4F1 EBF2 ECHDC2 ECM1 ECPAS ECT2 EDEM2 EDNRA EEF1A1 EEF1E1 EEIG1 EFCC1 EFEMP2 EFNB2 EGF EGR3 EHBP1 EHD1 EHD4 EIF1 EIF2B1 EIF2B3 EIF2S1 EIF3A EIF3B EIF3F EIF4A1 EIF4A3 EIF4EBP1 EIF4H EIF5 EIF6 EIPR1 ELAVL3 ELF1 ELMO2 ELOA ELOC ELP4 EMC2 EMC6 EMC7 EML3 EMSY EN1 ENC1 ENDOG ENOX1 ENOX2 ENTPD7 ENTREP2 EOLA2 EPAS1 EPB41L2 EPB41L4A EPHA3 EPHA4 EPM2A EPRS1 EPS15L1 ERBB4 ERCC1 ERCC3 ERG28 ERGIC2 ERMAP ERN1 ESR2 ETFB ETV3 ETV6 ETV7 EXOC3 EXOSC9 EZH1 EZH2 F8 FA2H FAAH FABP4 FAF1 FAIM2 FAM111A FAM114A1 FAM117A FAM163A FAM171A1 FAM20B FAM216A FAM222B FAM53C FAN1 FANCE FAP FASTKD4 FBN1 FBXL12 FBXL18 FBXL6 FBXO11 FBXO2 FBXO28 FBXO40 FBXO5 FCER1G FCGR2C FDX1 FEM1B FEN1 FERRY3 FES FEZ2 FGD2 FGD6 FGF12 FGF14 FGF5 FGFR4 FGR FH FKBP10 FKBP14 FKBP3 FLOT2 FLRT3 FLT1 FLT4 FMNL1 FMO3 FNBP1 FNBP1L FNDC3B FOXC1 FOXC2 FOXJ1 FOXJ3 FOXK2 FOXN1 FOXO1 FOXO4 FPGT FRG1 FRS2 FRY FSD1 FSTL3 FTSJ3 FUS FUT1 FXYD5 FYCO1 FZD7 FZD9 G3BP2 GAB2 GABARAPL1 GABBR2 GABPB1 GABRA1 GABRA3 GABRD GADD45A GADD45GIP1 GAGE1 GAL GAL3ST4 GALNS GAN GAPVD1 GAR1 GARRE1 GAS6 GATA2 GBX2 GCH1 GCHFR GCK GCKR GCNT3 GDAP2 GDI1 GDPD3 GDPD5 GFOD1 GFPT1 GGA3 GGCT GGCX GGH GGNBP2 GHITM GHR GID8 GIMAP6 GIPC2 GIT2 GJA5 GLI2 GLRX GLRX3 GLUL GLYR1 GMDS GMFB GNA11 GNA13 GNA14 GNA15 GNAI1 GNAI3 GNAZ GNG13 GNG5 GNL3 GNLY GNPDA1 GNRH1 GOLGA5 GOLGA8A GON4L GOSR1 GP5 GPATCH8 GPD1L GPER1 GPHN GPLD1 GPNMB GPR132 GPR137 GPR161 GPR176 GPR22 GPR3 GPR37L1 GPRASP1 GPRASP3 GPRC5A GPS1 GPX2 GRAMD1B GRB10 GRB2 GREB1L GRIA4 GRIK4 GRIN1 GRINA GRK2 GRK4 GRM1 GRM5 GRPEL1 GRSF1 GRTP1 GSDMD GSDME GSK3B GSPT1 GSTA4 GSTK1 GSTP1 GSTZ1 GTF2B GTF2H5 GTF3C4 GTPBP2 H1-2 H2AC18 H2AC25 H2AC8 H2AZ2 H2BC21 H2BC5 H3-3B HAPLN1 HARS1 HAUS4 HBB HBP1 HCCS HCFC2 HCN2 HDAC5 HDAC6 HDDC2 HDGF HDHD5 HEATR1 HEBP2 HELZ HERC4 HERC5 HERC6 HES1 HES2 HEXB HFE HIC1 HIC2 HIF3A HIGD1A HIGD2A HINFP HIPK3 HJURP HLA-DQB1 HLTF HMGA2 HMGB2 HMGCR HMGN1 HMGN3 HMGN4 HMMR HMOX1 HNRNPA3 HNRNPD HNRNPH3 HNRNPR HNRNPUL1 HOXA11 HOXA2 HOXA6 HOXB2 HOXC6 HOXD3 HOXD9 HP HPD HPN HPS1 HPS6 HPSE HPSE2 HRAS HROB HS2ST1 HS6ST1 HSD17B10 HSD17B2 HSF4 HSP90AB1 HSPA12A HSPA14 HSPA4 HSPA6 HSPA8 HSPB3 HSPBP1 HSPE1 HTRA2 HTT HYAL1 IBTK ICAM3 ICAM5 ICOSLG ID4 IDH3A IDI1 IDUA IER5 IFI44 IFIH1 IFNAR1 IFNGR1 IFT38 IFT70A IGFBP4 IGHMBP2 IGSF1 IGSF9B IKBKB IKBKE IL10 IL10RB IL11RA IL13RA1 IL17RA IL1B IL1R1 IL27RA IL33R IL36R IL6ST IL7 ILF3 IMP3 IMPA1 IMPACT ING3 ING4 INKA2 INPP1 INPP4B INPP5E INPP5K INTS1 INTS12 IP6K2 IPCEF1 IPO5 IPO9 IQSEC2 IQSEC3 IRAK3 IREB2 IRF3 IRF9 ISG20 ISG20L2 ISOC2 ISYNA1 ITCH ITGA9 ITGAV ITGAX ITGB1BP2 ITGB3BP ITGB8 ITPR3 IVL JADE2 JAK1 JAKMIP2 JAM3 JCAD JHY JMJD1C JMJD6 KALRN KANSL2 KARS1 KAT2A KAT2B KAT5 KAT8 KBTBD2 KCNA1 KCNA5 KCNC1 KCNC4 KCND1 KCNIP1 KCNJ3 KCNJ4 KCNJ8 KCNJ9 KCNK1 KCNK12 KCNK15 KCNMB2 KCNMB3 KCNMB4 KCNN1 KCTD14 KCTD5 KDELR1 KDELR3 KDM5A KDM5B KDM6B KDR KERA KHDRBS1 KHSRP KIAA0040 KIAA0319 KIAA0513 KIAA0753 KIF15 KIF1A KIF2C KIF3B KIF3C KIF5A KIF5C KIFC1 KIT KL KLF13 KLF3 KLF6 KLF8 KLHDC2 KLHL12 KLHL18 KLHL21 KLHL9 KLK10 KLRB1 KLRG1 KMT5A KNTC1 KPNA5 KPNB1 KRT10 KRT2 KRT6B KRT75 KRT9 KXD1 KYAT3 LAIR1 LAMC1 LAMP3 LARGE1 LARP4 LARP6 LARS1 LBR LCMT1 LCP1 LCP2 LETMD1 LGALS3BP LGALS8 LHFPL6 LHPP LIG1 LILRB1 LIN37 LMAN2 LMAN2L LMNB1 LMTK2 LOXL1 LPAR1 LPAR2 LPAR6 LPP LRCH4 LRFN3 LRP10 LRP12 LRP1B LRP2BP LRP8 LRRC14 LRRC2 LRRC42 LRRC47 LRRN2 LSG1 LSM3 LSM4 LSM5 LSM6 LSP1 LSS LTF LUM LUZP2 LY6D LYZ LZTS1 M6PR MACROD1 MAD2L1 MADD MAEA MAFF MAGED2 MAGI2 MAK MAL MAMLD1 MAN1C1 MAN2B1 MAP1A MAP2K2 MAP2K3 MAP2K4 MAP2K7 MAP3K5 MAP3K7 MAP4 MAP4K3 MAP9 MAPK14 MAPK1IP1L MAPK8 MAPK8IP2 MAPK8IP3 MAPKAP1 MAPKAPK3 MARCKS MAST2 MAST3 MAST4 MATCAP2 MAU2 MBD1 MBIP MBNL1 MBTD1 MBTPS1 MBTPS2 MCCC2 MCF2L MCFD2 MCM10 MCM5 MCOLN1 MCOLN3 MCTP1 MCUR1 MDC1 MDH2 ME1 MECP2 MED17 MED22 MED28 MED9 MEF2C MELK MET METTL2B MEX3D MFF MGA MGAT1 MGAT3 MGAT4C MGST2 MICALL1 MICB MID2 MIEF1 MIER2 MINDY1 MIOS MIS18A MKNK1 MKNK2 MKRN1 MLLT10 MLST8 MLX MMP1 MMP15 MMP27 MMP3 MMRN2 MMS19 MN1 MNAT1 MOB1A MOB3B MOCS1 MORC2 MOXD1 MPI MPPED2 MPZL1 MREG MRFAP1L1 MRM1 MRM2 MRPL12 MRPL17 MRPL20 MRPL3 MRPL33 MRPL40 MRPL57 MRPS11 MRPS12 MRPS16 MRPS22 MRPS35 MS4A2 MSMO1 MSRB1 MSX1 MT1M MTA2 MTDH MTFR1 MTHFD2L MTHFSD MTO1 MTPAP MVP MX1 MXI1 MXRA7 MYBL1 MYBL2 MYBPC1 MYCBP2 MYCT1 MYD88 MYDGF MYH7B MYL9 MYLK MYO15B MYO16 MYO1D MYO1F MYO6 MYO9A MYOC MYOZ2 MYOZ3 MZT2A N4BP2L1 NAA10 NAA16 NAA35 NAB1 NABP1 NAGPA NALF2 NAMPT NAP1L2 NAPG NASP NAV2 NCAN NCBP1 NCBP2 NCK2 NCKIPSD NCOA3 NDC1 NDC80 NDEL1 NDFIP1 NDUFA3 NDUFAF1 NDUFAF3 NDUFB1 NDUFB2 NDUFC1 NDUFS1 NDUFV1 NECTIN1 NEK2 NEK9 NELFB NELFCD NELFE NEO1 NEU1 NEU3 NEUROD2 NFE2L3 NFKB2 NFKBIE NFU1 NFYC NHLH1 NIBAN1 NIPA2 NIPAL2 NISCH NIT2 NLRP2 NLRP3 NME3 NMRK1 NNT NOAZFP NOP10 NOP16 NOTCH1 NOVA2 NPC1 NPDC1 NPEPPS NPHP4 NPL NPM3 NPR3 NPRL3 NPY1R NQO2 NR0B2 NR2F6 NR4A2 NR4A3 NR6A1 NRAS NRDC NRG2 NRGN NRL NRP1 NSD3 NSDHL NSFL1C NSMF NT5M NTAQ1 NTRK2 NTSR2 NUCB1 NUCB2 NUCLEOLIN NUDC NUDCD3 NUDT1 NUDT13 NUDT2 NUP188 NUP58 NUP62 NUP62CL NUP88 NUP93 NXPH4 OAT OCRL OGFOD3 OGG1 OLFML1 OPA3 OPCML OPTN OR12D3 ORAI2 ORC2 ORC3 ORC5 ORMDL2 OS9 OSBPL10 OSER1 OSGEPL1 OSGIN2 OSTF1 OSTM1 OTUB1 OTUD3 OVOL2 P2RX4 P4HA2 P4HB PA2G4 PAICS PAIP2B PAK1 PAK3 PAK4 PALMD PALS1 PAM PAM16 PANK2 PAPOLG PARD3 PARD6A PARP1 PARP11 PARP8 PASK PATZ1 PBX1 PBXIP1 PCBD1 PCDH1 PCDHA9 PCDHB12 PCGF2 PCGF3 PCLAF PCLO PCNP PCYOX1L PCYT1A PCYT1B PDCD11 PDCD5 PDCD6 PDCD6IP PDE1B PDE4A PDE5A PDE6B PDE9A PDGFB PDGFD PDGFRA PDHA1 PDIA2 PDIA4 PDIA6 PDLIM3 PDLIM5 PDS5A PDSS1 PDSS2 PDXDC1 PELO PER1 PEX11A PEX11B PEX13 PEX14 PEX16 PEX26 PFDN1 PFDN4 PFKM PFKP PGM3 PGPEP1 PHB1 PHC1 PHC2 PHF1 PHF3 PHKG2 PHLDB1 PHLPP2 PI4K2A PI4KA PIAS3 PIAS4 PICK1 PID1 PIGB PIGG PIGN PIGO PIGP PIGQ PIGV PIGZ PIK3C2A PIK3C2G PIK3R3 PIKFYVE PIP4K2B PIP5K1A PITRM1 PITX1 PJA1 PKIG PKMYT1 PLA2G15 PLA2G7 PLA2R1 PLAU PLCB3 PLCG1 PLEKHB2 PLEKHF2 PLEKHG3 PLEKHJ1 PLK4 PLOD1 PLOD3 PLP2 PLPP1 PLPP3 PLPPR1 PLPPR4 PLSCR1 PLVAP PLXNA1 PLXNB2 PML PMM1 PMPCA PNKP PNMA1 PNMA8A PNMT PNP PNPLA3 PNPO PODXL2 POF1B POLA1 POLA2 POLDIP2 POLE POLE2 POLI POLR1F POLR2G POLR2K POLR3D POLR3G POLR3K PON2 POPDC3 POR PPA1 PPARA PPARD PPBP PPCDC PPFIA2 PPIA PPIB PPIC PPIF PPIH PPM1H PPP1CA PPP1R10 PPP1R12A PPP1R12B PPP1R13B PPP1R14B PPP1R1A PPP1R8 PPP2CA PPP2R2A PPP2R5C PPP4R1 PPP6R2 PPP6R3 PRCC PRDM1 PRDM2 PRELID3A PRIM1 PRKAB1 PRKAG2 PRKAR1A PRKCQ PRKCZ PRKDC PRKG1 PRKN PRKRIP1 PRKX PRMT1 PRMT2 PROS1 PRPF39 PRPH2 PRPS1 PRPSAP2 PRR15L PRR16 PRR7 PRRC1 PRRX2 PRSS23 PSAT1 PSD PSMA4 PSMB1 PSMB3 PSMC6 PSMD12 PSMD14 PSMD3 PSME1 PSME3 PSMG1 PSTPIP1 PTBP1 PTER PTGIR PTGIS PTGS2 PTK7 PTP4A1 PTP4A2 PTPN1 PTPN12 PTPN21 PTPN22 PTPN4 PTPN6 PTPN7 PTPRA PTPRB PTPRF PTPRK PTPRO PTRH2 PTTG1 PUF60 PUM1 PUS1 PUS7 PVR PXMP2 PXN PYGL PYGM QDPR QPRT QTRT1 R3HCC1 R3HCC1L RAB11A RAB11FIP1 RAB11FIP2 RAB1B RAB21 RAB27A RAB33A RAB3A RAB3GAP1 RAB4A RAB5C RAB5IF RAB6B RABGGTB RAC1 RAD52 RAE1 RALY RAMP1 RAMP2 RAP1GAP RAP1GAP2 RAPGEF2 RAPGEF3 RAPGEF5 RAPSN RARRES1 RASA1 RASA4 RASGRP1 RASL12 RASSF8 RB1CC1 RBBP4 RBBP5 RBKS RBM25 RBM41 RBM42 RBM5 RBM6 RBP4 RCAN2 RCHY1 RCN2 RDH5 RELB REM1 RER1 REST RETREG3 RETSAT REXO4 RFK RFWD3 RFX3 RFXAP RGL2 RGS13 RGS14 RGS16 RGS17 RGS5 RHBDD3 RHBG RHCE RHOA RHOG RIF1 RIGI RIMS1 RIMS3 RIN2 RING1 RIPK1 RIT1 RIT2 RLF RLN2 RMC1 RMDN3 RMND5B RNASE6 RNASEH2A RNASEL RNF146 RNF19A RNF31 RNF44 RNF6 RNPS1 ROGDI ROM1 RORC RPA3 RPGR RPH3AL RPL10 RPL10A RPL14 RPL15 RPL23A RPL27 RPL30 RPL32 RPL34 RPL35 RPL35A RPL36AL RPL39L RPL41 RPL7A RPLP0 RPLP2 RPP30 RPP40 RPS13 RPS14 RPS15A RPS17 RPS2 RPS3A RPS4X RPS5 RPS6KB1 RPS6KC1 RPUSD2 RRAD RRAGA RRAGC RRAS RRP7A RRP8 RRS1 RSAD1 RSF1 RSU1 RTF2 RTL8C RTN3 RUFY1 RUNDC3B RUNX1 RUVBL1 RUVBL2 RWDD1 RXYLT1 S100A14 S1PR5 SACK1E SACS SAFB SAMD4B SAMD9 SAMM50 SATB1 SAYSD1 SBNO2 SCAMP2 SCAMP3 SCAPER SCARF1 SCD SCEL SCG2 SCGN SCLY SCN1B SCN3A SCN4A SCN8A SCP2 SCPEP1 SCRN1 SDF2 SDHB SEC13 SEC14L2 SEC16A SEC24A SEC61A1 SEC62 SECISBP2L SEH1L SEMA3B SEMA4D SEMA4G SEMA6C SENP6 SERINC5 SERP1 SERPINB13 SERPINB5 SERPINB8 SERTAD3 SESN1 SET SETX SF3A1 SF3A2 SF3A3 SF3B5 SFPQ SGCB SGF29 SGK1 SGSM2 SH2B1 SH2B3 SH3BGRL SH3BP5 SH3GL2 SH3TC2 SHC1 SHLD2 SHQ1 SIAH2 SIDT1 SIGLEC8 SIGLEC9 SIGMAR1 SIKE1 SIM1 SIRT1 SIRT4 SIRT5 SIVA1 SKIC2 SKIC8 SKP1 SLAMF8 SLC13A3 SLC14A1 SLC19A2 SLC1A4 SLC22A4 SLC22A5 SLC25A1 SLC25A13 SLC25A15 SLC25A5 SLC26A6 SLC29A1 SLC2A1 SLC2A10 SLC30A1 SLC31A1 SLC35B1 SLC35E2B SLC35F2 SLC37A4 SLC38A12 SLC38A7 SLC39A1 SLC46A3 SLC49A3 SLC4A3 SLC4A4 SLC4A8 SLC52A1 SLC67A1 SLC7A1 SLC7A4 SLC9A1 SLC9A6 SLIRP SLIT1 SLITRK3 SMAGP SMARCD2 SMARCD3 SMCHD1 SMG1 SMG6 SMG8 SMIM7 SMS SMU1 SMYD5 SNAI2 SNAP29 SNAPC5 SND1 SNF8 SNRK SNRPA1 SNRPC SNRPD1 SNRPF SNRPG SNRPN SNTA1 SNU13 SNUPN SNX10 SNX11 SNX6 SOAT1 SOCS2 SORBS1 SORBS3 SORD SOS1 SOSTDC1 SOX18 SOX21 SP1 SP100 SP140L SPAG4 SPAG5 SPAG7 SPAG9 SPAST SPATA2 SPATA6 SPCS1 SPDL1 SPG21 SPHK2 SPINT1 SPINT2 SPN SPOP SPOUT1 SPP1 SPRYD7 SPTBN5 SQOR SRC SREK1IP1 SRP54 SRPK3 SRPRB SRRD SRSF10 SRSF3 SRSF6 SRSF7 SS18 SS18L2 SSBP1 SSBP2 SSBP3 SSH3 SSNA1 SSR1 SSR2 SSR3 SSRP1 ST3GAL1 ST6GALNAC2 ST6GALNAC4 ST7 ST8SIA4 ST8SIA5 STAM STAM2 STAMBP STAP1 STARD5 STAU2 STC2 STIL STK10 STK24 STMN1 STMN2 STOM STON1 STRADA STS STX4 STX8 STXBP1 STXBP2 STXBP5L STYK1 SUCLA2 SUGCT SULF1 SUMO3 SUN2 SUPT16H SUPT6H SUPT7L SUSD6 SUV39H1 SYF2 SYN1 SYNCRIP SYNE1 SYNPO SYNRG SYP SYT5 TAC3 TACC3 TADA3 TAF1C TAF4 TAF6L TANC2 TAOK2 TAPBP TARBP1 TARS2 TBC1D12 TBC1D17 TBC1D19 TBC1D4 TBR1 TBX1 TBX19 TBX2 TBX5 TBX6 TCERG1 TCF12 TCF7L1 TCF7L2 TCN1 TCOF1 TCP11L1 TCTN1 TCTN3 TDP1 TEDC2 TEF TERT TES TF TFAM TFAP2A TFB2M TFCP2L1 TFDP1 TFE3 TFF3 TGFBR2 TGFBRAP1 TGIF2 THAP1 THBS4 THOP1 TIMELESS TIMM13 TIMM23 TIMM8B TIMM9 TIPIN TJP2 TKFC TLE2 TLN2 TLR1 TLR4 TLR7 TM7SF2 TMA16 TMC6 TMCO1 TMED2 TMED3 TMEM109 TMEM11 TMEM115 TMEM123 TMEM126B TMEM134 TMEM140 TMEM151B TMEM176B TMEM177 TMEM184B TMEM184C TMEM185B TMEM223 TMEM243 TMEM35A TMEM41B TMEM43 TMEM63A TMEM74B TMEM80 TMEM8B TMEM97 TMEM9B TMF1 TMPRSS3 TMX2 TNC TNFAIP2 TNFRSF10B TNFRSF17 TNFRSF21 TNFRSF4 TNFRSF9 TNFSF12 TNFSF14 TNK2 TNNT3 TNRC6B TNS4 TOP3B TOR1AIP1 TP53I3 TP73 TPCN1 TPGS2 TPK1 TPM1 TPP1 TPPP TPRA1 TPRKB TPX2 TRA2A TRAF3IP3 TRAM1 TRAM2 TRANK1 TRAPPC14 TRAPPC3 TRAPPC6A TREM2 TRHDE TRIM21 TRIM24 TRIM27 TRIM28 TRIM31 TRIM37 TRIM44 TRIM46 TRIM62 TRIO TRIP11 TRIP13 TRMT11 TRMT112 TRMT13 TRMT61B TRNAU1AP TRPC4 TRPM2 TRPM3 TRPV4 TSEN2 TSKU TSNAXIP1 TSPAN12 TSPAN3 TSPAN4 TSPAN6 TSPAN8 TSPO TSPYL1 TSPYL4 TSPYL5 TSR1 TSR2 TTBK2 TTC27 TTC31 TTF1 TTLL1 TTLL12 TTYH1 TUBA8 TUBB TUBD1 TUBGCP2 TUBGCP5 TUFT1 TVP23B TXLNA TXNL4A TXNRD1 TYR TYW2 UAP1 UBA1 UBA2 UBA3 UBA52 UBAC1 UBAP1 UBAP2 UBE2D4 UBE2G1 UBE2I UBE2J1 UBE2K UBE2N UBE2Q1 UBE2S UBE2V2 UBE2Z UBE3C UBE4A UBE4B UBL4A UBR2 UBXN4 UBXN6 UCN UCP2 UFL1 UFSP2 UGCG UGDH UGP2 ULK1 UMPS UNC13B UNC5B UQCRC2 URM1 UROS USF2 USH1C USP1 USP14 USP15 USP19 USP24 USP27X USP34 USP36 USP47 USP49 UTP11 UTP25 UTP3 UTP6 VAPA VARS1 VAT1 VAV3 VCPKMT VDAC3 VDR VEGFB VGF VGLL4 VLDLR VPS13B VPS13D VPS53 VRK1 VSNL1 VSTM4 WARS1 WBP1L WDR12 WDR18 WDR19 WDR3 WDR41 WDR43 WDR45 WDR46 WDR7 WDR82 WDTC1 WFS1 WIF1 WLS WNT4 WSB2 WTAP XK XPNPEP2 XPO1 XPO6 XPO7 XRCC1 XRCC4 XRCC5 XYLT2 YAF2 YIF1A YLPM1 YPEL5 YTHDF1 YTHDF2 YWHAZ ZBED2 ZBP1 ZBTB10 ZBTB32 ZBTB35 ZBTB43 ZBTB6 ZC3H13 ZC3H7B ZDHHC24 ZDHHC4 ZER1 ZFAND1 ZFAND5 ZFAND6 ZFHX2 ZFP2 ZFYVE21 ZHX3 ZKSCAN4 ZKSCAN8 ZMAT5 ZNF124 ZNF132 ZNF134 ZNF14 ZNF140 ZNF142 ZNF154 ZNF195 ZNF222 ZNF225 ZNF232 ZNF239 ZNF24 ZNF250 ZNF254 ZNF268 ZNF304 ZNF318 ZNF334 ZNF33B ZNF34 ZNF354A ZNF365 ZNF394 ZNF408 ZNF415 ZNF432 ZNF440 ZNF446 ZNF510 ZNF550 ZNF557 ZNF586 ZNF589 ZNF609 ZNF654 ZNF672 ZNF675 ZNF783 ZNF79 ZNF804A ZNF813 ZNF821 ZNF839 ZNHIT6 ZSCAN9 ZSWIM1 ZZEF1
